Paper: PMC9160822
Source: Rummagene, which extracts columns of genes from supplementary tables. Genes are given as human symbols even where the study used another organism, and not in the table's order.

Column: DataSheet_1.docx-0-Gene_Signatures
Caption: The expression of the gene signatures ( **Supplementary Table 1**)  Click here for additional data file
Genes (11): EIF4E3 SEC23B BRAF RNF11 PLEKHF1 GSPT1 AFF1 CLN5 USP25 CXCL16 DDX27

Column: DataSheet_1.docx-0-Gene_Signatures_1
Caption: The expression of the gene signatures ( **Supplementary Table 1**)  Click here for additional data file
Genes (13): CXCL16 PSEN1 ARL5B HOXB4 BBS4 SEC23B HIBCH HERC3 USP25 PPP3CB PCGF5 RNF11 CPAP

Column: DataSheet_1.docx-0-Gene_Signatures_2
Caption: The expression of the gene signatures ( **Supplementary Table 1**)  Click here for additional data file
Genes (21): TINF2 XRCC6 ACO2 CBX5 ORMDL1 LNX2 POLR3K SUMF1 NFS1 FAHD1 CDC23 SELPLG STUB1 COMMD6 HMGCL CTNNBIP1 MDH2 HIBCH PHB2 MRPS35 AAK1

Column: DataSheet_1.docx-0-Gene_Signatures_3
Caption: The expression of the gene signatures ( **Supplementary Table 1**)  Click here for additional data file
Genes (15): PLEKHF1 SLC1A5 NNT SLC7A1 ZWILCH PPP2R1B EIF4E3 CLEC5A RPS15 GSPT1 WDR4 AFF1 SULT1A1 POLR3K CBX5

Column: DataSheet_1.docx-0-Gene_Signatures_4
Caption: The expression of the gene signatures ( **Supplementary Table 1**)  Click here for additional data file
Genes (15): VEGFD FLT4 NRP2 VEGFA PDPN PROX1 SYK FOXC1 FGF2 KDR LYVE1 ITGA9 FLT1 VEGFC DSP
